Paper: PMC3580445
Gene lists read by software from the paper's tables and supplementary files (Rummagene). Names were converted to human gene symbols, whatever the organism studied; row order is not kept.

Column: gm376.nxml--Gene_name
Caption: breast cancer (for example, BRCA1 (MeSHOP rank 4) and BRCA2 (MeSHOP rank 8); Table **12**  Highest ranked breast cancer gene candidates with MeSHOP similarity analysisMAP3K1TBX3TTNNCOR1MTMR4MAP3K13CDKN1BDIDO1SMARCD1CASP8
Genes (50): SNCA BDNF NAT2 SOD2 MTHFR IL6 XRCC1 F5 MAPT XRCC3 COMT MBL2 VDR BACE1 GSTM1 IL1B LPL PRNP HTT LIPC SERPINE1 GSTP1 AGT PSEN1 CYP2D6 APP DRD2 GSTT1 IL1RN HTR2A F2 MMP9 PSEN2 TARDBP CRP CETP IL1A APOE SOD1 APOC3 ADRB2 PRKN LRRK2 ACE APOA1 APOB NOS3 SLC6A4 PON1 CYP1A1

Column: gm376.nxml--Locus
Genes (7): SLC30A8 TCF7L2 KIF11 HHEX EXT2 IDE ALX4

Column: gm376.nxml--Gene
Genes (10): CDKN1B NCOR1 SMARCD1 MAP3K1 TTN MTMR4 CASP8 TBX3 MAP3K13 DIDO1

Column: gm376.nxml--Chromosomal_location_gene_s
Genes (8): CDH1 MAP3K1 GATA3 CDKN2A NCOR1 PTEN TP53 PIK3CA
